Paper: PMC8994511 (part 5 of 8)
Source: Rummagene, which extracts columns of genes from supplementary tables. Genes are given as human symbols even where the study used another organism, and not in the table's order.

Column: NIHMS1780714-supplement-7.xlsx-TableS6B_BTM_gene_list-Unnamed_188
Caption: (GSEA) on genes annotated in a modular transcriptional repertoire according to their biological functions (**Tables S6A**)
Genes (10): ADRB2 CCL5 F2R GPR18 ITPR3 PDE4D PTGDR PTGER2 S1PR5 XCL1

Column: NIHMS1780714-supplement-7.xlsx-TableS6B_BTM_gene_list-Unnamed_189
Caption: (GSEA) on genes annotated in a modular transcriptional repertoire according to their biological functions (**Tables S6A**)
Genes (10): COPS5 EIF2S1 EIF2S2 EIF3J EIF4H ETFA METTL5 NDUFA8 NUP37 PSMD14

Column: NIHMS1780714-supplement-7.xlsx-TableS6B_BTM_gene_list-Unnamed_190
Caption: (GSEA) on genes annotated in a modular transcriptional repertoire according to their biological functions (**Tables S6A**)
Genes (45): ACHE AEBP1 ANGPTL2 ARG1 CD40LG CEACAM8 CHIT1 COL1A1 COL1A2 COL3A1 COL4A2 COL5A1 COL5A2 COL6A2 CRISP3 CST3 CTSG CTSH CXCL1 ENTPD1 FBN1 FGL2 GRN HTRA1 LAMA4 LILRB2 LOX LRG1 MMP2 MPO NID1 NID2 OLFM4 ORM1 PLA2G7 POSTN RETN SMPDL3A SPARC TFF3 TGFBI THBS2 TNFAIP2 TNFSF13 VCAN

Column: NIHMS1780714-supplement-7.xlsx-TableS6B_BTM_gene_list-Unnamed_191
Caption: (GSEA) on genes annotated in a modular transcriptional repertoire according to their biological functions (**Tables S6A**)
Genes (12): CSF3R DOK3 GRINA LRP1 MBOAT7 PDLIM7 PRKCD RARA RASGRP4 RHOG SPI1 ZYX

Column: NIHMS1780714-supplement-7.xlsx-TableS6B_BTM_gene_list-Unnamed_192
Caption: (GSEA) on genes annotated in a modular transcriptional repertoire according to their biological functions (**Tables S6A**)
Genes (11): ATP7B CACNA1F CALCA DMD GRIK3 JPH2 KCNA5 NTF3 SLC1A6 SLC24A2 SLC4A3

Column: NIHMS1780714-supplement-7.xlsx-TableS6B_BTM_gene_list-Unnamed_193
Caption: (GSEA) on genes annotated in a modular transcriptional repertoire according to their biological functions (**Tables S6A**)
Genes (14): ANTXR1 CHL1 CXCL12 FRZB KITLG LAMC1 LOXL2 MAP1B NRP1 PDZRN3 PMP22 SFRP4 SOX4 YAP1

Column: NIHMS1780714-supplement-7.xlsx-TableS6B_BTM_gene_list-Unnamed_194
Caption: (GSEA) on genes annotated in a modular transcriptional repertoire according to their biological functions (**Tables S6A**)
Genes (12): CALML4 CDH17 CEACAM5 EPCAM FOXA2 FOXA3 GUCY2C HNF1B HNF4A HNF4G MISP PIP5K1B

Column: NIHMS1780714-supplement-7.xlsx-TableS6B_BTM_gene_list-Unnamed_195
Caption: (GSEA) on genes annotated in a modular transcriptional repertoire according to their biological functions (**Tables S6A**)
Genes (12): BLNK BTK INPP5D LYN PIK3CD PIK3R3 PIK3R5 PLCG2 PTPN6 RAC2 SYK VAV1

Column: NIHMS1780714-supplement-7.xlsx-TableS6B_BTM_gene_list-Unnamed_196
Caption: (GSEA) on genes annotated in a modular transcriptional repertoire according to their biological functions (**Tables S6A**)
Genes (16): ABCG2 AKAP19 ANKH ARHGEF12 CDH1 HEPACAM2 IL40 MYH10 NFIA PAQR9 PBX1 PDGFA SLC14A1 TGM2 TMOD1 TSPAN5

Column: NIHMS1780714-supplement-7.xlsx-TableS6B_BTM_gene_list-Unnamed_197
Caption: (GSEA) on genes annotated in a modular transcriptional repertoire according to their biological functions (**Tables S6A**)
Genes (11): AHSP ALAD ALAS2 CPOX E2F2 FECH GATA1 HEMGN HMBS PLEK2 TMOD1

Column: NIHMS1780714-supplement-7.xlsx-TableS6B_BTM_gene_list-Unnamed_198
Caption: (GSEA) on genes annotated in a modular transcriptional repertoire according to their biological functions (**Tables S6A**)
Genes (17): BLNK CCN2 CCR9 CRIM1 DIPK1B ENG FAM43A GAB1 GNG11 GPR132 LARGE1 MEF2C NDST3 PLCB1 PTK2 RGL1 TRAT1

Column: NIHMS1780714-supplement-7.xlsx-TableS6B_BTM_gene_list-Unnamed_199
Caption: (GSEA) on genes annotated in a modular transcriptional repertoire according to their biological functions (**Tables S6A**)
Genes (11): ANKH ATP1B2 CTTN GMPR MGLL NFIA PBX1 PLEK2 SLC18B1 SPTB XK

Column: NIHMS1780714-supplement-7.xlsx-TableS6B_BTM_gene_list-Unnamed_200
Caption: (GSEA) on genes annotated in a modular transcriptional repertoire according to their biological functions (**Tables S6A**)
Genes (10): ANPEP AQP9 CXCL3 DPYD FAM20C MGAM RNASE4 SULF2 TBXAS1 TFEC

Column: NIHMS1780714-supplement-7.xlsx-TableS6B_BTM_gene_list-Unnamed_201
Caption: (GSEA) on genes annotated in a modular transcriptional repertoire according to their biological functions (**Tables S6A**)
Genes (11): CTNNA1 EPB41L3 FES HCK HOMER3 IFI30 KCTD12 LCP1 PAK1 PRKCD TNS3

Column: NIHMS1780714-supplement-7.xlsx-TableS6B_BTM_gene_list-Unnamed_202
Caption: (GSEA) on genes annotated in a modular transcriptional repertoire according to their biological functions (**Tables S6A**)
Genes (41): ADCY9 ALKAL2 ASIC1 CAMK2D CCN2 CD1B CD3E CD3G CD7 CD9 CSRP2 EBF1 ELOVL4 FKBP14 GAB1 GH1 GPM6B GXYLT2 HHIP ICOSLG LRP12 MAL NAV1 NDST3 NTRK2 OGN PSD3 PTK2 PXYLP1 RGL1 RNF150 SAMD13 SCD SH2D1A STK32B TCL1A TRAT1 UBASH3A VPREB1 VPREB3 VSIG10

Column: NIHMS1780714-supplement-7.xlsx-TableS6B_BTM_gene_list-Unnamed_203
Caption: (GSEA) on genes annotated in a modular transcriptional repertoire according to their biological functions (**Tables S6A**)
Genes (29): CAV2 CCND2 COL1A1 COL1A2 COL3A1 COL4A1 COL4A2 COL5A1 COL5A2 COL6A1 COL6A2 COL6A3 EGFR FN1 ITGA2B ITGA5 ITGA9 ITGAV ITGB3 KDR LAMB1 LAMB2 LAMC1 MET MYL9 PDGFRA PDGFRB PTK2 TNC

Column: NIHMS1780714-supplement-7.xlsx-TableS6B_BTM_gene_list-Unnamed_204
Caption: (GSEA) on genes annotated in a modular transcriptional repertoire according to their biological functions (**Tables S6A**)
Genes (13): BMP4 BOK CRYBB3 ELAVL3 FOXN1 GFRA4 HOXB13 HOXD10 JPH2 MAP3K10 PCDHB11 PLA2G2D PRDM8

Column: NIHMS1780714-supplement-3.xlsx-TableS2_CodeSets-Table_S2_nCounter_gene_set_log2_normalized_counts_related_to_Figure_S1D_and_S1E
Caption: coefficient across replicates, r2 = 0.89, p ≤ 2.2 × 10−16(Figures S1D and S1E; **Table S2**)
Genes (333): AAMP ACADVL ACAP1 ACP5 ACRBP ADA ADGRE5 ADPRS AIP AKR1A1 ALDOA ALKBH5 ALYREF ANXA6 AP2S1 APEH APH1A APOBEC3G APRT ARFGAP2 ARHGAP4 ARHGAP45 ARL2 ATG101 ATP6V0B ATP6V0D1 AUP1 BAX BLOC1S1 BRMS1 C12orf57 C19orf53 CAPG CCL5 CD247 CD27 CD2BP2 CD82 CDC34 CDC37 CHMP1A CIB1 CLTB CMPK2 COMMD9 COPE CORO1A COX4I1 COX5B COX6B1 CSRNP1 CST3 CTSD CUEDC2 CYBA CYC1 CYTH4 DCPS DDOST DDT DDX23 DDX41 DDX60 DEF6 DNAJB2 DOK2 DRAP1 EBP EDF1 EEF1D EEF2 EIF3G EIF3I EIF3K EIF5A EIF6 ELOB ELOF1 EMP3 ENO1 EPSTI1 ETHE1 FAM50A FAU FBXO6 FBXW4 FCGRT FDPS FERMT3 FES FIBP FIS1 GADD45A GAPDH GATA1 GFUS GNA15 GNB2 GNG10 GPR108 GPX4 GRK2 GRK6 GSS GSTK1 GSTP1 GTF2F1 H4C5 HAX1 HCK HCST HDHD5 HERC5 HERC6 HK3 HLA-DMA HMOX1 HSD17B10 ICAM2 ICAM3 IFI30 IFI35 IFI44 IFI44L IFIH1 IFIT1 IFITM2 IL27RA IMP4 IMPDH2 INO80D IRF7 ISG15 ITGA2B ITGB7 KCTD2 KEAP1 KLHDC3 LAMP3 LAMTOR2 LAMTOR4 LAP3 LCK LGALS1 LGALS2 LMAN2 LRRC25 LSM4 LSM7 LST1 LTB LY6E LYL1 MAF1 MAN1B1 MAN2B1 MAP2K2 MAPKAPK3 MOB2 MRPL11 MRPL14 MRPL23 MRPL28 MRPL49 MRPL54 MRPS18A MRPS18B MRPS26 MSRB1 MT1X MVP MX1 MYDGF MYG1 MYL6 MYL6B MYO1G MZB1 NAA38 NCF1 NDUFA11 NDUFA13 NDUFA3 NDUFB11 NDUFS6 NDUFV1 NELFE NENF NEU1 NHP2 NLRP12 NOP9 NOSIP NPM3 NUBP1 NUCB1 OAS1 OAS2 OGFR ORMDL3 OTUB1 PARP12 PARP14 PARVG PDRG1 PES1 PFN1 PHB1 PHB2 PHF23 PI3 PIH1D1 PLOD1 PNP PNPT1 POLR1H POLR2I POLR2J POLR2L PPP1CA PPP1R14B PPP4C PRDX2 PRDX5 PRELID1 PRKD2 PRMT1 PSMB3 PSMB5 PSMB6 PSMB8 PSMC3 PSMC4 PSMD3 PSMD8 PSMG3 PSTPIP1 PTPA PTPN6 PUF60 PYCARD RAB24 RABAC1 RACK1 RASGRP2 RBM10 RETN RHOC RIC8A RIGI RING1 RNF181 RNF5 RPL10 RPL13 RPL18 RPL29 RPL32 RPL35 RPL36 RPL8 RPLP1 RPS19BP1 RPS2 RPS6KB2 RPS9 RRP7A RRP9 RSAD2 SART1 SELENOW SERF2 SH2D3C SHMT2 SIT1 SLC11A1 SLC25A6 SMARCD2 SMNDC1 SNRPD2 SSR2 SSR4 STAT5A STOML2 STX10 SUN2 SYNGR2 TAF10 TAGLN2 TBCB TCF25 TCIRG1 TESC TEX264 TIMM17B TMED9 TMEM101 TMEM147 TMEM205 TMEM208 TMEM256 TMSB10 TNFRSF14 TNFRSF1B TOMM22 TPI1 TSPO TUBA1C TUBA4A TUBB4B TUFM TWF2 TYMP U2AF2 UBA7 UBXN6 UNC119 UNC93B1 UQCRC1 UROD USF1 USP18 USP5 VAV1 VPS16 VPS28 VPS51 WDR45 WDR46 WDR83OS XAF1 ZAP70 ZNHIT1

Column: NIHMS1780714-supplement-2.xlsx-TableS1A_DEGs_per_timepoint_all-Unnamed_1
Caption: 0.05 and identified in at least 60% of the vaccine recipients were considered DEGs (**Table S1A**)
Genes (300): ABCD1 ADCK5 ADCY6 AHNAK AK1 ALDH4A1 ALKBH7 ANAPC11 ARMCX2 ASL ATAD3A ATP1B2 ATP5F1D AURKAIP1 B4GALT2 BAIAP3 BLVRB BMP1 BOLA2 BOLA2B BOP1 BRF2 C22orf15 C2CD4D C3 C4orf46 CACFD1 CCDC183 CCDC83 CCDC86 CCL3 CCR9 CD320 CDC34 CDCA5 CDH20 CDK3 CDO1 CDT1 CERCAM CFAP119 CFAP97D1 CHMP1A CHRNA6 CHST11 CLDN23 CLUH CMTM3 CMTM5 COL6A2 CPSF1 CRKL CSRNP1 CUEDC2 CXCR3 CYBA CYP19A1 CYP2D7 DAPK3 DCHS1 DEGS2 DERL3 DGCR6L DGKI DMPK DNAAF19 DNLZ DPP7 DTX4 DYRK1B E2F1 EBP EIF4EBP1 ELAVL4 ELOB EMC9 ENG ENHO ENKD1 FAM220A FBXL6 FBXO2 FBXO6 FBXW5 FBXW9 FGF17 FKBP8 FLG FLNA FOLR2 FOXP3 FUOM GALK1 GAMT GCAT GEMIN4 GIPC3 GLI4 GLYATL2 GNA13 GNB1L GPR153 GSDMD GSTP1 GUK1 GZMM H3C6 H4C5 HBM HDGFL2 HELZ2 HFE HGH1 HRAS HSD3B7 HTR3B IFI27L2 IFI44L IFI6 IFNL1 IGSF23 IQGAP3 IRF2BP1 IRF7 ISG15 ISOC2 ITGA7 ITM2C JAZF1 JMJD8 KCNH1 KCNH2 KCTD19 KIFC2 KLC2 KLF1 KLHDC7B KLHL11 KLHL25 LAMB3 LAT LGALS1 LIFR LIPT1 LMF1 LMO2 LPAR5 LRRC25 LRRC45 LY6E LY6G6F LYNX1 MAP3K11 MB21D2 MED16 MEN1 MEX3A MICOS13 MIIP MMGT1 MORN1 MPND MRPL14 MRPL23 MRPL54 MT1X MTCL3 MX1 MXRA8 MYBL2 MYCL MYCN MYH7B MYL6B MZB1 NAPRT NDUFA13 NDUFB7 NDUFC2 NDUFS8 NOC4L NOL12 NPEPL1 NPHP4 NR4A1 NT5M NTHL1 NYNRIN OAS3 OLAH OTOF PAFAH1B3 PAQR4 PARP10 PCDHGB1 PCDHGC3 PCYT2 PDZD4 PEMT PGAM5 PGAP4 PIDD1 PIGQ PILRB PKN1 PLEC PNMA6A POC1B-GALNT4 POLR2F POLR2J2 POLRMT PPP1R35 PRDX2 PRICKLE3 PROB1 PSMB10 PTGES3L-AARSD1 PTOV1 PTPN14 PYGB RAB21 RAD51D RECQL4 RELL2 RENBP REX1BD RHBDF2 RILP RNF43 RPL36 RRAS RUFY4 RUSC2 S1PR1 S1PR2 SDC3 SDF2L1 SDSL SEPTIN5 SERF2 SERPING1 SH3GLB2 SHISA4 SIGIRR SIGLEC1 SLC33A2 SLC35B2 SLC38A7 SLC39A1 SLC9A5 SLIT3 SMTNL1 SPMIP8 SPNS1 SSBP4 ST6GALNAC4 STAB1 STAP2 SYNJ2BP SZRD1 TCEAL4 TEAD3 TELO2 TFF3 THEM6 TLR9 TMED1 TMEM160 TNNT1 TONSL TRMT2A TRMT61A TSNAXIP1 TSPAN4 TTC24 TUBB2B TWF2 TYMP UBB UBXN6 UNC93B1 VILL VSIG8 WDR24 WDR74 XYLT2 ZBTB17 ZBTB2 ZCCHC18 ZDHHC12 ZFP3 ZFPM1 ZGLP1 ZNF446 ZNF460 ZNF581 ZNF593 ZNF774 ZNF775 ZNF805

Column: NIHMS1780714-supplement-2.xlsx-TableS1A_DEGs_per_timepoint_all-Unnamed_6; NIHMS1780714-supplement-2.xlsx-TableS1A_DEGs_per_timepoint_all-Unnamed_7
Caption: 0.05 and identified in at least 60% of the vaccine recipients were considered DEGs (**Table S1A**)
Genes (10): B3GNT5 BLVRB DTX4 DYRK3 IFI44L PALM2AKAP2 POLE3 PTGDR2 S1PR1 TP53I13

Column: NIHMS1780714-supplement-2.xlsx-TableS1A_DEGs_per_timepoint_all-Unnamed_12
Caption: 0.05 and identified in at least 60% of the vaccine recipients were considered DEGs (**Table S1A**)
Genes (58): APOL4 B3GNT5 BASP1 BTNL9 CCL2 CCL8 CLEC4F CMPK2 COX14 CXCL10 DDX60 EIF2AK2 EPSTI1 ERICH3 ETV7 FAP GBP1 GIMAP7 GLRX5 HBA1 HBA2 HBB HERC5 HERC6 HESX1 IFI44 IFI44L IFI6 IFIT1 IFIT2 IFIT3 IFIT5 IMPG1 LAMP3 LAP3 LGSN MX1 NIBAN3 OAS1 OAS2 OAS3 OASL OTOF PARP14 PTPN14 RIGI RNF217 RSAD2 RTP4 SERPING1 SIGLEC1 SOCS1 SPATS2L TNFSF13B TNS1 USP18 XAF1 ZNF547

Column: NIHMS1780714-supplement-2.xlsx-TableS1A_DEGs_per_timepoint_all-Unnamed_13
Caption: 0.05 and identified in at least 60% of the vaccine recipients were considered DEGs (**Table S1A**)
Genes (57): APOL4 B3GNT5 BASP1 BTNL9 CCL2 CCL8 CLEC4F CMPK2 COX14 CXCL10 DDX60 EIF2AK2 EPSTI1 ERICH3 ETV7 FAP GBP1 GIMAP7 GLRX5 HBA1 HBA2 HBB HERC5 HERC6 HESX1 IFI44 IFI44L IFI6 IFIT1 IFIT2 IFIT3 IFIT5 IMPG1 LAMP3 LAP3 LGSN MX1 NIBAN3 OAS2 OAS3 OASL OTOF PARP14 PTPN14 RIGI RNF217 RSAD2 RTP4 SERPING1 SIGLEC1 SOCS1 SPATS2L TNFSF13B TNS1 USP18 XAF1 ZNF547

Column: NIHMS1780714-supplement-2.xlsx-TableS1A_DEGs_per_timepoint_all-Unnamed_18
Caption: 0.05 and identified in at least 60% of the vaccine recipients were considered DEGs (**Table S1A**)
Genes (1633): AADACL2 AAMP AARSD1 ABCA2 ABCA4 ABCA7 ABCA8 ABCC3 ABCD1 ABHD14A ABHD17A ABHD8 ACADS ACADVL ACAP1 ACAP3 ACCSL ACOT7 ACRBP ACSM5 ACTC1 ACTN2 ACVR2B ACY1 ADA ADAM15 ADAMTS12 ADAMTS16 ADAMTS18 ADAMTS9 ADAMTSL1 ADAMTSL3 ADAP1 ADCK2 ADCK5 ADCY2 ADCY6 ADCYAP1R1 ADGRB2 ADGRF1 ADGRL3 ADISSP ADPRS ADRM1 ADSS1 AGPAT2 AGRN AHNAK AIP AK1 AKR1A1 AKT1 ALAS2 ALDH16A1 ALDH1L1 ALDH4A1 ALDOA ALKBH5 ALKBH7 ALS2CL AMDHD2 AMN ANAPC11 ANAPC13 ANKRD30B ANKRD35 ANO4 ANO8 ANO9 ANTKMT ANXA2R ANXA6 ANXA8L1 AOC1 AP1M2 AP2S1 AP5Z1 APBB1 APEH APOB APOBEC3A APOBEC3G APOL4 APRT AQP10 ARFGAP2 ARHGAP23 ARHGAP4 ARHGAP45 ARHGAP8 ARHGDIB ARHGEF1 ARHGEF10L ARHGEF17 ARHGEF18 ARHGEF19 ARID5A ARL2 ARL4C ARL6IP4 ARL6IP5 ARL9 ARMC5 ARMC6 ARMH1 ARNT2 ARRDC1 ASIC3 ASL ASMTL ASPSCR1 ASTN1 ATAD3A ATAD3B ATG101 ATG4D ATP12A ATP13A2 ATP1A2 ATP1A3 ATP1B2 ATP5F1D ATP5MC2 ATP6V0D1 AUP1 AURKAIP1 B3GALT5 B3GAT2 B3GAT3 B3GNT8 B4GALT2 B4GALT7 BABAM1 BAIAP3 BAP1 BASP1 BATF BAX BCAT2 BCKDHA BCL11B BCL2L2-PABPN1 BDKRB2 BEGAIN BIN1 BLOC1S1 BLVRB BMP1 BOK BOLA2 BOLA2B BOP1 BORCS8 BRF2 BRME1 BRMS1 BRSK1 BTBD6 C10orf95 C12orf57 C14orf39 C16orf86 C17orf100 C19orf53 C1QA C1QB C1orf87 C2 C20orf203 C22orf15 C3 C3orf22 C4orf46 C6orf47 C7 C8orf34 CA5A CACFD1 CACNA1B CACNA1F CACNG6 CALCA CALN1 CAMK1 CAMK2N1 CAPG CAPN1 CAPN11 CAPN12 CARMIL2 CASTOR1 CATSPER1 CAV2 CAVIN3 CBLIF CBR1 CCDC102A CCDC107 CCDC12 CCDC124 CCDC134 CCDC167 CCDC183 CCDC22 CCDC24 CCDC40 CCDC51 CCDC78 CCDC83 CCDC86 CCDC88B CCHCR1 CCL2 CCL3 CCL5 CCR1 CCRL2 CD151 CD209 CD27 CD2BP2 CD300C CD320 CD52 CD68 CD7 CD79B CD82 CDC34 CDC37 CDC42BPG CDC42EP2 CDH11 CDH8 CDHR2 CDK10 CDK2AP1 CDK3 CDK5 CDKN1A CDKN1C CDT1 CEBPE CELSR3 CENPM CENPS-CORT CENPX CEP131 CERCAM CFAP119 CFAP157 CFAP221 CFAP47 CFAP57 CFAP97D1 CFTR CGNL1 CHCHD6 CHID1 CHLSN CHMP1A CHPF CHRNA2 CHRNA6 CHRNB3 CHST7 CHTF18 CIAO2B CIART CIB1 CIMIP2A CIRBP CISD2 CISD3 CKB CLCN1 CLDN5 CLDND2 CLEC11A CLEC18C CLIP2 CLN3 CLPP CLSTN2 CLTB CLUH CMTM3 CMTM4 CMTM5 CNR2 COL11A2 COL12A1 COL15A1 COL16A1 COL18A1 COL22A1 COL4A2 COL5A1 COL6A2 COMMD4 COMMD9 COMT COMTD1 COPE CORO1A CORO1B CORO6 COX14 COX7A2L COXFA4L2 CPA5 CPLANE2 CPSF1 CPTP CPXM2 CRELD2 CRIP1 CRIP2 CSKMT CSMD2 CSRNP1 CTAGE9 CTDSP1 CTSD CTSW CTU1 CUEDC2 CUL7 CXCR3 CXCR4 CXCR5 CXXC1 CYBA CYC1 CYP1B1 CYP27A1 CYSTM1 D2HGDH DALRD3 DAPK3 DCAF15 DCHS1 DCLK3 DCXR DDA1 DDOST DDX41 DDX49 DECR2 DEDD DEF6 DEFA1 DEFA1B DEGS2 DENND6B DES DEXI DGAT1 DGCR6 DGCR6L DGKQ DGKZ DHPS DHRS13 DIO2 DIPK1B DLG4 DLGAP2 DMBT1 DMPK DNAAF19 DNAH2 DNAH5 DNAI2 DNAJB2 DNLZ DOCK6 DOHH DOK1 DOK2 DPCD DPP6 DPP7 DPYSL4 DRAP1 DRC1 DRC7 DRP2 DSCAM DSCAML1 DTX4 DUS1L DUS3L DUSP2 DVL1 DVL2 DYNC2I2 DYRK1B DYTN E2F1 E4F1 EBP ECE2 ECSIT EDF1 EEF1D EEF1G EEF2 EFNA3 EGFR EIF3G EIF3I EIF3K EIF4EBP1 EIF4EBP2 EIF6 ELF5 ELMO3 ELOB ELOVL3 ELP5 EMC9 EMID1 EMILIN1 EML2 EMP3 ENDOG ENG ENKD1 ENO1 ENO3 ENTREP1 EPB41L1 EPOP EPS8L2 EPX ERBB2 ERC2 ERCC6L ESAM ESPN ESRRA ESRRG ETHE1 ETNK2 ETV3L EVA1B EVI5L EVPL EXOSC5 EXOSC6 F12 F2RL3 FADS2 FADS3 FAHD1 FAM135B FAM156B FAM171A2 FAM174C FAM20C FAM240C FAM3A FAM3D FAM50A FAM53A FARSA FAT3 FAU FBLN5 FBXL15 FBXL19 FBXL6 FBXO2 FBXO24 FBXO44 FBXO6 FBXW5 FBXW9 FCGRT FCHO1 FDX2 FERMT3 FES FEZ1 FGF17 FGFRL1 FIS1 FIZ1 FKBP2 FKBP8 FLAD1 FLG FLG2 FLII FLNA FLRT2 FLYWCH2 FNDC7 FOLR2 FOLR3 FPGS FPR1 FREY1 FRMD8 FRMPD2 FSCN1 FSD1 FSTL3 FUOM FUT4 FUT7 FZR1 G6PD GAA GADD45GIP1 GALE GALK1 GALNT16 GALT GAMT GAPDH GAS2L1 GATA1 GCAT GCHFR GEMIN4 GET3 GFER GFUS GGT1 GIMAP4 GIMAP7 GINS3 GIPC1 GJC1 GJC2 GLI4 GLIPR2 GLRX5 GMPPB GNA11 GNA13 GNB2 GNGT2 GNLY GNMT GOLGA6L1 GOLGA6L2 GOLGA6L22 GOLGA6L25 GOLGA6L26 GOLGA6L6 GOLGA8G GP9 GPAA1 GPBAR1 GPC1 GPR108 GPR137 GPR153 GPR156 GPR158 GPR162 GPR26 GPR35 GPRASP3 GPRC5C GPS1 GPSM1 GPX1 GPX4 GRAP GRAPL GREB1 GRIK3 GRIN2A GRIN2C GRIP2 GRK6 GRN GRWD1 GSDMD GSG1L GSTP1 GTF2F1 GTF3C5 GTPBP3 GTPBP6 GUK1 GULP1 GZMM H1-4 H2BC11 H2BC4 H3C6 H4C15 H4C3 H4C5 HACL2 HAGH HAGHL HAPSTR1 HAUS7 HBA1 HBA2 HBB HBM HBQ1 HCFC1R1 HCK HCST HDAC11 HDGFL2 HDHD5 HECA HECW1 HELZ2 HEPACAM HES6 HEXIM2 HEY1 HGH1 HINT2 HK3 HLA-DOA HLA-DQB2 HLA-DRB1 HLA-DRB5 HMOX1 HMSD HNF1B HNRNPCL3 HOMER3 HOPX HPD HRAS HSD11B1L HSD17B10 HSD17B3 HSD3B7 HSF4 HSPBP1 HSPG2 HTR4 HUNK HYAL2 HYAL3 HYDIN HYI ICAM2 ICAM3 IDH3G IDUA IER2 IFI27 IFI27L2 IFI30 IFI35 IFI6 IFITM1 IFITM2 IFNAR2-IL10RB IFRD2 IGFBP6 IGFN1 IGLL5 IGSF3 IKBKE IL17D IL17RA IL17RC IL17RD IL21R IL27 IL27RA IL34 IL4I1 IL9R INKA1 INTS1 IQGAP3 IRF2BP1 IRF3 IRF7 IRF9 ISG15 ISOC2 ISYNA1 ITGA2B ITGA7 ITGB7 ITIH1 ITIH3 ITM2C ITPRID1 IZUMO4 JAGN1 JAZF1 JCAD JMJD8 JOSD2 JUNB KATNB1 KCNA1 KCNC1 KCNE2 KCNH1 KCNH2 KCNJ15 KCNK7 KCNN4 KCNQ1 KCNT1 KCTD17 KCTD19 KCTD7 KEAP1 KIAA1549L KIF18B KIF19 KIF6 KIFC2 KIFC3 KIRREL1 KLC2 KLC3 KLF1 KLF16 KLHDC3 KLHL11 KLHL17 KLHL25 KLHL33 KRT13 KRT77 KRT8 KRTCAP2 KSR2 LAG3 LAGE3 LAMA1 LAMB2 LAMB3 LAMC2 LAMTOR2 LAMTOR4 LAT LBH LCK LCN12 LDHAL6B LDHD LENG1 LGALS1 LGALS2 LILRA4 LIM2 LIMS2 LIPT1 LITAF LLGL1 LLGL2 LMAN2 LMF1 LMF2 LMNTD2 LMO2 LOC124900286 LONP1 LPA LRCH4 LRFN2 LRP10 LRP3 LRP4 LRRC25 LRRC45 LRRC56 LRRC75B LRRD1 LRRN4 LRWD1 LSM4 LSM7 LST1 LTB LTK LY6E LY6G6F LYL1 LYNX1 LYPLA2 MAD1L1 MAD2L2 MAF1 MAMDC4 MAN2B1 MAN2C1 MAP1LC3A MAP2K2 MAP3K11 MAP3K6 MAPK11 MAPK3 MAPK8IP1 MARCHF10 MARCHF9 MARCKS MARCO MATK MATN1 MBD3 MCOLN1 MCRIP1 MED16 MEGF6 MEN1 MEP1A METRN METTL26 MFAP5 MFSD12 MGAT2 MICA MICOS13 MIF MIIP MLST8 MMGT1 MMP11 MMP14 MOB2 MON1A MPG MPND MPP2 MPV17L2 MRC2 MRFAP1L1 MRM1 MROH2B MRPL11 MRPL14 MRPL23 MRPL28 MRPL41 MRPL49 MRPL50 MRPL53 MRPL54 MRPL55 MRPS18A MRPS26 MT1X MTCL3 MTFP1 MTLN MTPN MUC12 MUC17 MUC3A MUC4 MUC5AC MUC5B MVD MVP MXRA5 MXRA8 MYBL2 MYBPC1 MYCL MYEOV MYG1 MYH1 MYH13 MYH8 MYL5 MYL6 MYL6B MYL9 MYO15B MYO18B MYO1G MYO7B MYOM3 MZB1 NAALADL1 NAGLU NALF1 NANOG NAPRT NAT14 NAT8 NAT9 NBEAL2 NBPF4 NCAPH2 NDUFA11 NDUFA13 NDUFA3 NDUFA7 NDUFB11 NDUFB7 NDUFS8 NDUFV1 NECAB2 NEK8 NELFB NELFE NENF NEURL1 NEURL4 NFASC NFKBIL1 NHERF1 NHLRC4 NHP2 NIBAN2 NINJ1 NKG7 NLRP6 NME2 NME3 NOC4L NOL12 NOP10 NOP2 NOP9 NOS1 NOSIP NOTCH4 NPAP1 NPAS3 NPFFR1 NPM3 NR2C2AP NR2F6 NR4A1 NRAP NRGN NRXN2 NT5C NT5M NTHL1 NTMT1 NTRK1 NTRK3 NUBP1 NUBP2 NUCB1 NUDT1 NUDT14 NUDT18 NUDT22 NUDT8 NUPR1 NWD2 NXF2B NYNRIN OASL OAZ1 OGFOD2 OGFOD3 OGFR OLAH OPCML OPLAH OSBPL5 OST4 OTOF OTOG OXLD1 P2RX6 P2RY14 P2RY8 P3H4 PADI6 PAFAH1B3 PAGR1 PAH PAQR4 PARD6A PARP10 PAXX PCBP4 PCDH1 PCDHGC3 PCED1A PCP2 PCYT2 PDCD1 PDE11A PDLIM2 PDXP PDZD4 PDZD7 PEMT PES1 PEX16 PFKL PFN1 PGA4 PGA5 PGAM4 PGAP3 PGBD5 PGF PGGHG PGLS PHB1 PHETA1 PHETA2 PHPT1 PI3 PIDD1 PIGQ PIGT PIMREG PIP5KL1 PIRT PKD1 PKD1L2 PKD2L1 PKN1 PKNOX2 PKP1 PLA2G4B PLA2G5 PLAAT4 PLCB3 PLCD1 PLD2 PLD3 PLD4 PLD5 PLEC PLEKHF1 PLEKHG4B PLEKHJ1 PLEKHM2 PLIN1 PLIN4 PLOD1 PLOD3 PLPPR4 PLXNB1 PLXNB2 PMM1 PMVK PNKD PNMA6A PNP PNPLA2 POC1A POLD1 POLD2 POLE3 POLR1H POLR2F POLR2I POLR2J2 POLR2L POLRMT PORCN POU6F2 PPAN PPAN-P2RY11 PPDPF PPM1J PPP1CA PPP1R12C PPP1R14B PPP1R15A PPP1R35 PPP1R36 PPP2R2C PPP3R2 PPP4C PQBP1 PRAP1 PRDX2 PRDX5 PRELID1 PRG2 PRICKLE3 PRKAA2 PRMT1 PRMT8 PRNP PRPF31 PRR29 PRRT1 PRSS36 PRSS8 PRX PSD PSG1 PSG11 PSG4 PSG8 PSG9 PSMB10 PSMB5 PSMB6 PSMB8 PSMC3 PSMC4 PSMD3 PSMD8 PSMD9 PSMF1 PSMG3 PSPN PSTPIP1 PTAFR PTCHD4 PTCRA PTGES2 PTGES3L-AARSD1 PTGIR PTOV1 PTPN14 PTPN6 PTPRF PTPRR PTPRT PTPRU PTRH1 PUF60 PXDN PYCARD PYCR1 PYCR3 PYGB QTRT1 R3HCC1 RAB1B RAB21 RAB24 RAB33A RAB3A RABAC1 RABGGTA RACK1 RANGRF RASA4B RASAL3 RASGRP2 RASSF7 RBM10 RCAN3 RECQL4 RELL2 RENBP RETN REX1BD RFNG RFXANK RGL4 RGN RGS14 RGS19 RHBDF1 RHBDF2 RHOA RHOC RHOJ RHOT2 RHPN1 RILP RIN1 RING1 RMI1 RNASEH2A RNASEH2C RNF112 RNF123 RNF181 RNF31 RNF40 RNF43 RNF5 RNH1 ROBO2 ROBO4 ROGDI ROR2 RPL10 RPL13 RPL17-C18orf32 RPL18 RPL18A RPL26L1 RPL28 RPL29 RPL35 RPL36 RPL7A RPL8 RPLP2 RPP25 RPP38 RPS10 RPS11 RPS15 RPS19 RPS26 RPS28 RPS5 RPS6KA4 RPS6KB2 RPS8 RPS9 RPUSD1 RRAS RRP7A RRP9 RSPO2 RTL9 RUFY4 RUNDC3A RUSC2 RUVBL2 RYR1 S100A4 S100B S100P S1PR1 SARM1 SARS2 SART1 SAXO4 SBF1 SBNO2 SCAMP5 SCARA5 SCN1A SCN4A SCN4B SCNN1D SCRIB SCRN2 SCUBE1 SCYL1 SDC3 SDF2L1 SDF4 SDSL SEC14L4 SELENBP1 SELENOM SELENOO SELENOW SEMA4C SEPTIN1 SEPTIN5 SEPTIN9 SERF2 SERPINF2 SERTAD1 SFTPD SGF29 SGSM2 SGSM3 SH2B2 SH3GL1 SH3GLB2 SH3TC1 SHANK2 SHARPIN SHISA4 SHISA6 SHMT2 SHPK SHROOM3 SIAH1 SIGIRR SIGLEC1 SIGLEC11 SIPA1 SIRT6 SIT1 SLC16A3 SLC16A5 SLC17A4 SLC1A5 SLC1A7 SLC22A2 SLC22A25 SLC25A1 SLC25A22 SLC25A39 SLC25A6 SLC26A6 SLC27A3 SLC27A4 SLC2A4RG SLC2A6 SLC2A8 SLC33A2 SLC35B2 SLC35E4 SLC38A12 SLC38A7 SLC39A3 SLC46A2 SLC49A3 SLC4A2 SLC52A2 SLC5A1 SLC5A11 SLC6A1 SLC6A11 SLC6A19 SLC6A9 SLC75A1 SLC7A14 SLC7A3 SLC9A5 SLIT3 SLX9 SMARCD2 SMIM12 SMNDC1 SMOX SMTN SNAI3 SNAP91 SNAPC2 SNRPD2 SNTB1 SNU13 SNX18 SNX8 SORCS1 SOX15 SPATA20 SPATA25 SPATA2L SPATA31C1 SPATA31C2 SPATA31D3 SPC24 SPDYE1 SPDYE11 SPDYE9 SPHK1 SPIN4 SPINDOC SPINT2 SPMIP8 SPNS1 SPNS2 SPNS3 SPOCD1 SPOUT1 SPSB3 SPTBN2 SPTBN4 SPTSSA SRM SRPK3 SRRM4 SRXN1 SS18L2 SSBP4 SSH3 SSNA1 SSR4 SSUH2 ST14 ST20-MTHFS ST6GALNAC4 ST8SIA3 STAB1 STAP2 STAT5A STK16 STK25 STMP1 STOML2 STUB1 STX10 STX1A SULT1A3 SULT1A4 SUMO3 SUN2 SYNGR2 SYTL1 SZRD1 TACC2 TAF6L TAGLN2 TAPBPL TARBP2 TBC1D10C TBCB TBL3 TCEA2 TCEAL4 TCIRG1 TCL1A TCN2 TCP10L TDRD5 TEAD3 TELO2 TEN1 TENM2 TESC TEX22 TEX264 TFAP2A TFPT THAP3 THAP4 THAP5 THEM6 THOC6 THOP1 THSD4 THSD7B TIGD6 TIMM10 TIMM10B TIMM13 TIMM17B TIMP1 TJP3 TLCD4-RWDD3 TLR6 TM7SF2 TMA7 TMED1 TMEM101 TMEM120A TMEM132A TMEM141 TMEM147 TMEM150B TMEM160 TMEM161A TMEM170B TMEM176A TMEM186 TMEM200B TMEM205 TMEM208 TMEM222 TMEM253 TMEM256 TMEM259 TMEM51 TMEM65 TMEM88 TMSB10 TNFRSF12A TNFRSF14 TNFRSF18 TNFRSF1B TNK1 TNK2 TNNC2 TNNI2 TNNT1 TNNT3 TNXB TOM1 TOMM22 TOMM6 TONSL TOP3B TOPAZ1 TP73 TPI1 TPM2 TPO TPPP3 TPRA1 TPRN TRAF2 TRAF7 TRAPPC6A TREX2 TRIM29 TRIM47 TRIP10 TRIR TRMT1 TRMT2A TRMT61A TRPM1 TRPM4 TRPT1 TRPV2 TSC22D4 TSEN54 TSHB TSNARE1 TSNAXIP1 TSPAN32 TSPAN4 TSPO TSPYL1 TSR3 TSSC4 TSTD1 TTC16 TTC24 TTLL12 TUBA1A TUBA1C TUBA4B TUBA8 TUBB2B TUBGCP6 TUFM TWF2 TYMP TYRO3 TYROBP U2AF1L4 U2AF2 UBA52 UBA7 UBALD1 UBB UBE2C UBTD1 UBXN1 UBXN6 UHMK1 ULBP3 UNC13D UNC45A UNC93B1 UPK3A UPK3BL1 UQCC2 UQCRC1 UROD USF1 USHBP1 USP19 USP20 USP5 VAMP5 VAT1L VILL VKORC1 VKORC1L1 VOPP1 VPS16 VPS18 VPS28 VPS51 VPS9D1 VWA3B WASHC1 WDR18 WDR24 WDR45 WDR46 WDR54 WDR6 WDR72 WDR81 WDR83 WDR87 WFDC1 WNT2B WSCD1 XAB2 XCL2 XDH XKR5 XRCC2 XYLT2 YDJC YIF1A YIF1B YIPF2 YJU2 ZAP70 ZBTB17 ZBTB2 ZBTB45 ZBTB7B ZBTB7C ZBTB8B ZC3H12A ZC3H3 ZCCHC18 ZDHHC1 ZDHHC12 ZDHHC8 ZFAND2B ZFP36 ZFP37 ZFPM1 ZG16B ZGLP1 ZGPAT ZMAT5 ZNF14 ZNF23 ZNF235 ZNF41 ZNF423 ZNF441 ZNF446 ZNF460 ZNF469 ZNF500 ZNF511 ZNF513 ZNF526 ZNF593 ZNF624 ZNF646 ZNF658 ZNF683 ZNF724 ZNF76 ZNF768 ZNF8 ZNF805 ZNF813 ZNF879 ZNHIT1 ZNRD2
